Paper: PMC12016934 (part 2 of 4)
Source: Rummagene, which extracts columns of genes from supplementary tables. Genes are given as human symbols even where the study used another organism, and not in the table's order.

Column: jciinsight-10-179875-s233.xlsx-Supp_Table_2-Unnamed_34
Genes (2416): A2M, A2ML1, AADACL2, AANAT, ABCA6, ABCA8, ABCC6, ABCD3, ABCE1, ABHD17B, ABHD17C, ABHD18, ABHD5, ABI2, ABI3BP, ABITRAM, ABRACL, ABRAXAS2, ACADM, ACADSB, ACAP2, ACAP3, ACAT1, ACAT2, ACBD3, ACBD6, ACO1, ACOT13, ACP1, ACP3, ACSL1, ACSL3, ACSL4, ACSS3, ACTG1, ACTL6A, ACTN4, ACTR2, ACTR3, ACTR6, ACTRT3, ADAM10, ADAM17, ADAM9, ADAMTS8, ADAP2, ADD3, ADGRF4, ADGRL2, ADGRL3, ADGRL4, ADK, ADNP, ADSS2, ADTRP, AFF1, AFMID, AFTPH, AGA, AGFG1, AGL, AGPAT5, AHCYL1, AHCYL2, AHI1, AHR, AIF1, AIMP1, AK6, AK9, AKAP12, AKAP13, AKAP9, AKR1C3, AKT3, AKTIP, ALCAM, ALDH16A1, ALDH1A1, ALDH3A2, ALDH6A1, ALDH9A1, ALG2, ALOX15B, ALOX5AP, AMD1, AMELY, AMFR, ANAPC1, ANAPC13, ANAPC15, ANAPC4, ANAPC7, ANG, ANGPTL1, ANK2, ANK3, ANKHD1, ANKLE1, ANKRA2, ANKRD12, ANKRD13C, ANKRD22, ANKRD28, ANKRD33B, ANKRD46, ANKRD49, ANLN, ANP32A, ANP32E, ANTXR1, ANTXR2, ANXA1, ANXA5, AP3B1, AP3S1, APCDD1, API5, APIP, APLF, APMAP, APOA4, APOD, APOF, APOOL, APP, APPBP2, APPL1, AQP9, AQR, ARC, ARCN1, ARFIP1, ARG1, ARHGAP10, ARHGAP12, ARHGEF12, ARHGEF6, ARID2, ARL14EP, ARL15, ARL3, ARL6IP1, ARL6IP5, ARL8A, ARL8B, ARMC1, ARMCX6, ARPC3, ARPC4, ARPIN, ARRDC3, ARTN, ASAH1, ASB7, ASH1L, ASPH, ATAD3B, ATF6, ATF7, ATF7IP, ATG12, ATG16L2, ATG3, ATG4C, ATG5, ATL3, ATMIN, ATOSA, ATOX1, ATP1A2, ATP1A3, ATP1B1, ATP1B3, ATP23, ATP2B1, ATP5F1A, ATP5F1B, ATP5F1C, ATP5MC1, ATP5ME, ATP5MF, ATP5MJ, ATP5MK, ATP5PD, ATP5PO, ATP6AP2, ATP6V0D1, ATP6V0E1, ATP6V1A, ATP6V1B2, ATP6V1C1, ATP6V1D, ATP6V1E1, ATP6V1G1, ATP8B1, ATPAF1, ATRAID, ATRX, ATXN10, AVL9, AWAT2, AZI2, AZIN1, AZIN2, B4GALT1, B4GALT5, BAG1, BARD1, BARHL2, BASP1, BBC3, BBOF1, BCAP29, BCCIP, BCHE, BCL11B, BCL2L12, BEX3, BEX5, BFAR, BHLHE23, BICC1, BLTP1, BMP2K, BMP8B, BMPR1A, BMPR2, BMS1, BNIP3, BOD1L1, BPIFC, BPNT2, BRAF, BRAP, BRDT, BRK1, BROX, BSCL2, BTBD7, BTK, BUD31, BZW2, C15orf61, C16orf54, C1QBP, C1QL1, C1orf162, C1orf174, C1orf21, C1orf52, C1orf54, C2CD5, C5orf15, C8orf88, C9orf50, C9orf78, CA13, CA6, CABP7, CACHD1, CACNA2D1, CACNG8, CACUL1, CADM1, CALCOCO2, CALM2, CALR, CAMK2D, CAMKK1, CAMKV, CAMLG, CAND1, CANX, CAP2, CAPRIN1, CAPS, CAPZA2, CARD10, CARD18, CARNMT1, CASD1, CASK, CASP4, CASP8AP2, CAST, CAT, CBLB, CBR3, CBR4, CBX1, CBX5, CBX7, CBX8, CCDC124, CCDC126, CCDC138, CCDC154, CCDC166, CCDC171, CCDC18, CCDC186, CCDC200, CCDC47, CCDC57, CCDC59, CCDC6, CCDC66, CCDC68, CCDC78, CCDC80, CCDC86, CCDC88A, CCDC91, CCNB1IP1, CCNC, CCNI, CCNT1, CCNY, CCNYL1, CCSER2, CCT3, CCT6A, CCT7, CCT8, CD109, CD163, CD180, CD1A, CD1B, CD1C, CD1E, CD200R1, CD247, CD2AP, CD34, CD36, CD47, CD52, CD55, CD58, CD59, CD63, CD9, CD99, CDC16, CDC25B, CDC40, CDC42, CDC42BPA, CDC42EP3, CDC42SE2, CDC50A, CDC5L, CDK14, CDK8, CDKN2AIP, CDKN3, CDS1, CDSN, CEBPZ, CEMIP2, CENPC, CENPF, CEP112, CEP126, CEP152, CEP19, CEP290, CEP57, CEP76, CETN2, CFAP298, CFAP36, CFAP44, CFDP1, CFH, CGB2, CGRRF1, CHCHD1, CHCHD10, CHCHD2, CHCHD7, CHD1, CHD2, CHD8, CHI3L1, CHMP1B, CHMP2B, CHMP4A, CHMP4B, CHMP4C, CHRDL1, CHST4, CHTF8, CIAO2A, CIB1, CINP, CISD1, CISH, CKAP5, CKLF, CKS2, CLCA2, CLDN12, CLDN3, CLEC2B, CLEC2D, CLEC4A, CLEC4C, CLK4, CLPTM1L, CLPX, CLTC, CLU, CMA1, CMAS, CMC1, CMC2, CMC4, CMPK1, CNIH4, CNOT11, CNPY2, CNTN1, CNTRL, COA3, COA6, COG3, COG6, COL14A1, COL3A1, COL5A2, COL7A1, COMMD1, COMMD2, COMMD3, COMMD6, COMMD7, COP1, COPB2, COPS2, COPS3, COPS4, COPS8, COX11, COX17, COX5A, COX6B1, COX6C, COX7A1, COX7A2L, COX7B, COX7C, CPD, CPE, CPEB4, CPED1, CPSF1, CPSF3, CPVL, CRBN, CREB1, CREBBP, CREBRF, CREG1, CRNKL1, CROT, CRTC1, CRY1, CRYBG1, CRYBG2, CRYGC, CRYGD, CRYZ, CRYZL1, CS, CSDC2, CSE1L, CSH2, CSNK1G3, CSNK2A1, CSNK2A2, CSNK2B, CSRP3, CST5, CSTA, CSTB, CTBS, CTCF, CTNNAL1, CTNNB1, CTPS2, CTRB2, CTSA, CTSG, CTSS, CUL1, CUL4A, CUL4B, CUTA, CWC15, CWC27, CWF19L1, CXCL14, CXCR4, CXCR5, CYB5A, CYB5R4, CYBB, CYBRD1, CYLD, CYP2J2, CYP51A1, CYRIB, DAAM1, DAB2, DAD1, DAP3, DAPL1, DARS1, DBNL, DBT, DCAF10, DCLRE1C, DCN, DCTD, DCTN6, DCUN1D4, DDAH1, DDIAS, DDT, DDX1, DDX18, DDX27, DDX39B, DDX3X, DDX47, DDX50, DECR1, DEFA3, DEFB1, DEFB136, DEFB4A, DEK, DEMA1, DENND4A, DENND6A, DENR, DEPTOR, DESI2, DHCR7, DHDH, DHRS7, DHX29, DHX32, DHX34, DHX36, DHX40, DIAPH1, DIPK2A, DIS3, DLD, DLX5, DMRTB1, DMXL2, DNA2, DNAAF10, DNAAF4, DNAI2, DNAJA1, DNAJB11, DNAJC1, DNAJC10, DNAJC13, DNAJC15, DNAJC19, DNAJC2, DNAJC21, DNAJC24, DNAJC3, DNASE1L3, DNMBP, DNPH1, DOCK10, DOCK11, DOCK9, DONSON, DPH1, DPH6, DPM1, DPT, DPY19L2, DPY19L4, DPY30, DPYSL2, DRG1, DROSHA, DSC1, DSC3, DSG1, DSG2, DSG3, DTX1, DUS4L, DUSP11, DUSP12, DUSP16, DYM, DYNC1I2, DYNC1LI1, DYNC2H1, DYNLL2, DYNLT1, DYNLT2B, DZIP3, EAPP, EBP, ECD, ECHS1, ECI2, ECM2, ECPAS, EDF1, EDNRA, EEA1, EED, EFCAB7, EFEMP1, EFNA5, EFR3A, EHBP1, EHD1, EI24, EIF1AX, EIF2AK1, EIF2AK2, EIF2B2, EIF2S1, EIF2S3, EIF3A, EIF3D, EIF3E, EIF3F, EIF3H, EIF3J, EIF3L, EIF3M, EIF4A2, EIF4E2, EIF4E3, EIF5, EIF5B, ELF1, ELOB, ELOVL3, ELOVL4, ELOVL5, ELP1, EMB, EMC4, EMC7, EMCN, EMP1, EMP3, ENPP1, ENPP2, ENSA, ENTPD1, ENTPD5, ENTPD8, ENY2, EOGT, EPC2, EPPK1, EPRS1, EPS15, ERBIN, EREG, ERG28, ERGIC2, ERGIC3, ERLEC1, ERO1A, ESCO1, ESD, ESF1, ESYT2, ETFA, EVI2B, EVI5, EXOC1, EXOC6, EXOC8, EXOSC10, EXOSC9, EXTL2, EYA3, F13A1, F8A1, FABP4, FADS2, FAF1, FAF2, FAIM, FAM114A1, FAM162A, FAM168A, FAM171B, FAM221B, FAM227A, FAM241A, FAM25A, FAP, FAR1, FARSB, FASTKD5, FAT4, FAXDC2, FBN1, FBXL3, FBXL4, FBXL5, FBXO11, FBXO28, FBXO38, FBXO5, FBXO8, FBXW2, FCER1A, FCER1G, FCF1, FCGR2B, FCHO2, FCSK, FDX1, FERMT2, FEZF2, FGD4, FGF2, FGF4, FGF7, FGFR1, FGL2, FHDC1, FHIP2A, FIBIN, FIRRM, FITM2, FKBP3, FKBP5, FKBP8, FLI1, FLNA, FMC1, FMO4, FMR1, FN1, FN3K, FNBP1, FNTA, FOXC1, FOXE3, FOXN2, FOXP2, FRA10AC1, FRG1, FRMD5, FRS2, FRZB, FSAF1, FSTL1, FTO, FUBP1, FUBP3, FUCA1, FUNDC1, FUT8, FXYD5, FYB1, FYN, FYTTD1, GAB1, GABARAP, GABARAPL2, GABPA, GABPB1, GAGE1, GAL, GALNT1, GALNT3, GAPVD1, GAREM1, GARIN4, GASK1B, GBP2, GBP6, GCC2, GDE1, GDI2, GFAP, GFPT1, GGCT, GGH, GGNBP2, GGPS1, GHITM, GID8, GIMAP1, GIMAP2, GIMAP4, GINM1, GJA1, GK5, GLCCI1, GLG1, GLI4, GLIPR1, GLO1, GLOD4, GLRX5, GLYATL1B, GMEB1, GMIP, GNA11, GNAI1, GNAQ, GNG11, GNG12, GNL2, GNL3, GNMT, GNPAT, GNPNAT1, GNPTAB, GNS, GOLGA2, GOLGA5, GOLGA6A, GOLGA7, GOLGA8Q, GOLGB1, GOLIM4, GOLPH3L, GOLT1A, GORASP2, GPAM, GPATCH11, GPATCH4, GPBP1, GPNMB, GPR137, GPR152, GPR162, GPR179, GPR34, GPR50, GPR61, GPSM2, GRIA2, GRID1, GRIN2A, GRK3, GRPEL1, GRSF1, GSK3B, GSKIP, GSTA3, GSTM5, GSTO1, GTF2F2, GTF2H1, GTF2I, GTF3A, GTF3C3, GUF1, GXYLT2, H2AC20, H2AC8, H2BC12, H2BC21, H2BC26, H2BC5, H2BC9, HACD2, HACE1, HADHA, HADHB, HAT1, HAUS1, HAX1, HCN4, HDDC2, HEBP2, HECTD1, HECTD2, HELLS, HELT, HERPUD1, HES1, HES4, HGSNAT, HHIPL1, HIBCH, HIGD1A, HIGD2B, HINT1, HIVEP2, HLA-DQA1, HLA-DQA2, HLA-DRA, HLA-DRB1, HMGCR, HMGCS1, HMGN3, HMGN5, HMX1, HNMT, HNRNPA1, HNRNPA2B1, HNRNPA3, HNRNPAB, HNRNPC, HNRNPK, HNRNPM, HOOK3, HOXA7, HOXC12, HOXC4, HPF1, HPGD, HPS3, HPS6, HS2ST1, HSBP1, HSD17B11, HSD17B4, HSD3B1, HSP90AA1, HSP90AB1, HSP90B1, HSPA14, HSPA1A, HSPA1B, HSPA4, HSPA5, HSPA8, HSPA9, HSPB3, HTR3D, HTRA1, HUS1, HYAL1, IARS2, IBTK, ICE2, ICMT, IDE, IDH1, IDS, IER3IP1, IFI16, IFI27L2, IFIT1B, IFITM1, IFITM3, IFNA8, IFNAR1, IFNGR1, IFNK, IFRD1, IFT20, IFT25, IGF1, IGFBP4, IGIP, IK, IL13RA1, IL18, IL2RG, IL6ST, IMMT, IMPACT, IMPDH2, INAFM1, INAFM2, ING2, INPP1, INPP5F, INSIG1, INSYN1, INTS5, IPO5, IPO7, IPO8, IQANK1, IQCB1, IQGAP1, ISOC1, ITGA1, ITGA2, ITGAV, ITGBL1, ITIH3, ITIH5, ITM2B, IWS1, IZUMO1R, JAM2, JMJD1C, JPT2, KANSL1L, KAT2B, KAT6A, KCMF1, KCNE3, KCNJ13, KCNK17, KCNK5, KDELR1, KDELR2, KDELR3, KDM1A, KDM3A, KDM7A, KGD4, KHK, KIAA1586, KIAA2013, KIF19, KIF20B, KIF21A, KIF5B, KIF5C, KIFBP, KIR3DL2, KISS1, KIT, KITLG, KIZ, KLHL2, KLHL28, KLHL40, KLHL7, KLHL8, KLK14, KLRB1, KMT2E, KMT5B, KNOP1, KPNA1, KPNA2, KRAS, KRCC1, KRIT1, KRR1, KRT31, KRT6A, KRT6B, KRT79, KRTAP1-5, KRTAP13-3, KRTAP19-8, KRTAP3-1, KRTAP4-12, KRTDAP, KTN1, KYAT3, LACTB, LAG3, LAMA2, LAMP1, LAMP2, LAMTOR3, LAMTOR4, LAMTOR5, LANCL2, LAP3, LAPTM4A, LAPTM4B, LAPTM5, LARP1B, LARP4, LARP4B, LARP6, LARP7, LARS1, LCE1B, LCE1C, LCE2A, LCE2C, LCE2D, LCE6A, LCMT1, LCP1, LDHB, LDLRAD4, LEAP2, LEF1, LEPROTL1, LGR4, LGR5, LHFPL4, LHX1, LHX3, LHX5, LIAT1, LIG4, LIN7B, LIN7C, LIPA, LKAAEAR1, LMAN1, LMBRD1, LMBRD2, LNPK, LOC107985043, LOXL4, LPCAT3, LPGAT1, LRCH1, LRIF1, LRIG3, LRMDA, LRPPRC, LRRC1, LRRC15, LRRC17, LRRC40, LRRC49, LRRC58, LRRC61, LRRC74B, LRRC75A, LRRCC1, LRRFIP2, LSM14A, LSM3, LTA4H, LTAP1, LTB, LTBP1, LTV1, LUM, LXN, LY6G5B, LYPLA1, LYRM7, LYZ, LZIC, MACC1, MAGOHB, MAIP1, MAK16, MAL, MAL2, MAMDC2, MAN1A1, MAN1A2, MANF, MANSC1, MAP2K2, MAP3K11, MAP3K21, MAP3K4, MAP3K5, MAP3K7, MAP4K5, MAP7D3, MAPK1, MAPK1IP1L, MAPK8, MAPK8IP3, MAPKAP1, MAPKAPK5, MATN2, MATR3, MBD3, MBOAT1, MCCC1, MCCC2, MCM8, MDH1, MDH2, ME1, MEA1, MED10, MED14, MED27, MED30, MED31, MED7, MEGF9, MESP2, METAP2, METTL24, METTL5, MEX3C, MEX3D, MFAP1, MFSD1, MFSD12, MFSD8, MGAT4A, MGAT5, MGP, MGST2, MGST3, MIA3, MICU2, MIEF1, MIF, MIGA1, MIMS2, MINDY3, MINPP1, MIPEP, MIS18A, MISFA, MITD1, MLANA, MLEC, MLH1, MLLT10, MLLT3, MMADHC, MMGT1, MMP24OS, MMUT, MNAT1, MNDA, MNS1, MOBP, MOCS2, MORF4L1, MOXD1, MPC1, MPC2, MPLKIP, MPP7, MPPED2, MPZL1, MRC1, MRE11, MRFAP1L1, MRM1, MROH9, MRPL1, MRPL13, MRPL14, MRPL17, MRPL20, MRPL21, MRPL3, MRPL33, MRPL35, MRPL39, MRPL42, MRPL45, MRPL46, MRPL50, MRPL51, MRPL9, MRPS10, MRPS15, MRPS16, MRPS17, MRPS22, MRPS23, MRPS28, MRPS30, MRPS33, MRPS35, MRPS9, MRS2, MRTFB, MS4A15, MS4A6A, MSMO1, MSN, MSRB3, MT1F, MT1G, MT1H, MT1X, MTCH2, MTDH, MTERF3, MTFMT, MTIF2, MTMR10, MTMR3, MTMR6, MTO1, MTRES1, MTREX, MTX2, MTX3, MUC15, MUCL1, MXD1, MXRA5, MYDGF, MYH3, MYLK3, MYO1E, MZT2B, N4BP2, N4BP2L1, N4BP3, NAA15, NAA20, NAA50, NAALADL2, NAE1, NAF1, NAGA, NAGPA, NANS, NAP1L1, NAP1L4, NARS1, NASP, NAT10, NBDY, NCALD, NCAM2, NCAN, NCBP1, NCKAP1, NCOA1, NCOA2, NCOR1, NCOR2, NCR1, NCR3LG1, NDC1, NDRG2, NDUFA1, NDUFA12, NDUFA2, NDUFA6, NDUFAB1, NDUFAF2, NDUFAF8, NDUFB1, NDUFB10, NDUFB2, NDUFB3, NDUFB6, NDUFS2, NDUFS6, NDUFV2, NECTIN3, NEDD1, NEGR1, NEK1, NEK7, NENF, NEO1, NET1, NFAT5, NFATC3, NFE2L2, NFIB, NFIL3, NFKB1, NFXL1, NFYB, NHLRC2, NHLRC4, NIF3L1, NIPAL1, NIPAL2, NIPBL, NIT2, NKAPD1, NLN, NLRP11, NMD3, NME1, NMI, NMU, NMUR1, NOA1, NOL10, NOL7, NOL8, NOMO1, NOP10, NOVA1, NPAS2, NPAT, NPC2, NPTN, NR2E1, NR6A1, NRL, NRP1, NSA2, NSD3, NSFL1C, NSMCE1, NSMCE4A, NSRP1, NT5C2, NT5DC1, NTSR1, NUB1, NUCB2, NUCKS1, NUCLEOLIN, NUDT19, NUDT5, NUFIP1, NUFIP2, NUP133, NUP205, NUP37, NWD1, OCIAD1, OCIAD2, OCRL, ODC1, ODR4, OGA, OGFRL1, OGN, OLA1, OLFML1, OMD, ONECUT1, OPA1, OPN5, OR10V1, OR11H12, OR11L1, OR1D4, OR1D5, OR1L4, OR3A1, OR4C3, OR4D9, OR4F6, OR52E6, OR52N1, OR5M10, OR5P2, OR6C1, OR6C6, OR7D2, OR8H1, OR8H2, ORC4, ORC5, ORMDL1, ORMDL2, OSBP, OSBPL11, OSBPL1A, OSBPL8, OSBPL9, OSGIN2, OSMR, OST4, OSTC, OSTM1, OSTN, OXLD1, OXSR1, OXT, OXTR, P2RY14, P4HTM, PABPC4, PAFAH1B1, PAG1, PAICS, PAIP2, PAIP2B, PAK1IP1, PAM, PAN2, PANK3, PAPOLA, PAPOLG, PARK7, PARL, PARN, PARP10, PARP2, PAWR, PBDC1, PBRM1, PBX1, PCBD1, PCCA, PCDH9, PCDHA7, PCDHB13, PCDHGA10, PCF11, PCM1, PCMT1, PCP4, PCYOX1, PCYT1A, PDCD10, PDCD4, PDGFB, PDGFRL, PDHB, PDIA5, PDK2, PDK4, PDS5A, PDZD2, PDZK1, PECAM1, PEX12, PEX3, PEX7, PFDN4, PFDN5, PFN2, PGAM4, PGAP1, PGAP6, PGM2, PGRMC1, PHAX, PHB2, PHC3, PHF3, PHIP, PHKB, PIAS1, PIBF1, PICALM, PIGK, PIGN, PIGP, PIK3CB, PIK3R1, PIK3R4, PIKFYVE, PINK1, PITHD1, PITPNB, PJA1, PLA2G12A, PLA2G2F, PLAA, PLAAT4, PLAC1, PLBD1, PLCH2, PLEK, PLEKHA3, PLEKHM1, PLGRKT, PLIN2, PLOD2, PLP2, PLPBP, PLPP1, PLPP3, PLS3, PLTP, PLXDC2, PMP22, PMPCB, PNCK, PNMA6F, PNN, PNPLA4, POC1B, POGZ, POLB, POLE4, POLG2, POLK, POLR1F, POLR2B, POLR2I, POLR3D, POMP, POSTN, POT1, POTEC, POU5F1B, PPA1, PPA2, PPFIBP1, PPHLN1, PPIAP60, PPID, PPIG, PPIL6, PPIP5K2, PPM1B, PPP1CC, PPP1R13B, PPP2CA, PPP2CB, PPP3CC, PPP3R1, PPP4R3B, PPT2, PRAMEF11, PRAMEF17, PRB3, PRC1, PRDM5, PRDX1, PRDX4, PRDX5, PRDX6, PRELP, PREX2, PRH2, PRIM1, PRKAG1, PRKAR1A, PRKCI, PRKDC, PRKRA, PRM1, PROP1, PRPF18, PRPF40A, PRPF8, PRR22, PRR4, PRR5, PRR9, PRRC1, PRRC2C, PSAP, PSAPL1, PSIP1, PSMA2, PSMA7, PSMB1, PSMB4, PSMB6, PSMC2, PSMD1, PSMD10, PSMD12, PSMD14, PSMD3, PSMD7, PSMD8, PSME1, PSMG2, PSPC1, PSTK, PTBP3, PTCD3, PTEN, PTGDS, PTGER3, PTGR1, PTGR2, PTN, PTP4A1, PTPMT1, PTPN11, PTPN12, PTPRA, PTPRC, PTPRZ1, PTRHD1, PTX4, PUM3, PXK, PXMP2, PYCARD, QPCT, QTMAN, R3HDM1, RAB10, RAB1A, RAB21, RAB23, RAB27B, RAB2A, RAB3B, RAB4A, RAB8B, RABEP1, RABGEF1, RABGGTB, RACK1, RAD17, RAD23B, RAD50, RAD51C, RALGPS2, RAMAC, RAMP2, RAN, RANBP2, RANBP9, RAP1GDS1, RAPGEF2, RAPGEF5, RAPGEF6, RAPH1, RARS1, RARS2, RASSF10, RB1, RB1CC1, RBBP5, RBBP8, RBIS, RBM17, RBM26, RBM43, RBMS1, RBMS2, RBMX, RBP1, RBP7, RBPJ, RBX1, RCL1, RCN2, RDX, REEP5, REN, REPS1, REV3L, REXO2, RFTN2, RGS10, RGS2, RGS5, RHOA, RHOC, RIF1, RIOK2, RIPK2, RLIG1, RMDN1, RMND5A, RNASE4, RNASE6, RNASEH2B, RNF111, RNF125, RNF139, RNF141, RNF145, RNF168, RNF181, RNF2, RNF20, RNF214, RNF6, RNGTT, RO60, ROCK1, ROCK2, ROMO1, RPAP3, RPE, RPF2, RPL24, RPL26L1, RPL27, RPL29, RPL35A, RPL36, RPL37, RPL5, RPL7L1, RPN1, RPN2, RPP21, RPP30, RPRD2, RPRML, RPS13, RPS21, RPS27, RPS27L, RPS3, RPS5, RPS6, RRAGA, RRM1, RSF1, RSL1D1, RSL24D1, RSRC2, RTCA, RTF1, RTRAF, RUFY2, RWDD1, S100A10, S100A2, S1PR3, SAMHD1, SAMM50, SAP130, SAP18, SAPCD2, SAR1A, SARNP, SAV1, SBDS, SBF1, SBNO1, SC5D, SCAF11, SCAMP1, SCARB2, SCEL, SCGB2A1, SCLT1, SCN2B, SCNM1, SCP2, SCPEP1, SCRT2, SCT, SDAD1, SDC2, SDC3, SDC4, SDHAF1, SDHAF3, SDHB, SEC11A, SEC11C, SEC22A, SEC23B, SEC24A, SEC24B, SEC31A, SEC61A1, SEC61G, SEC63, SEH1L, SELENOF, SELENOH, SELENOK, SELENOP, SELENOS, SELENOT, SEMA3C, SEMA3D, SEMA3E, SENP2, SENP7, SEPHS2, SEPTIN11, SEPTIN8, SERHL2, SERINC1, SERINC3, SERPINB12, SERPINB2, SERPINB3, SERPINB5, SERPING1, SERPINI1, SERTAD1, SERTAD2, SERTAD3, SETD3, SF3B1, SF3B4, SF3B6, SFRP1, SFRP2, SFT2D1, SFTPA2, SGPL1, SH3BGRL, SH3BGRL2, SH3GLB1, SH3KBP1, SH3RF1, SHOC2, SIAH1, SIAH2, SIGLEC1, SIPA1L1, SIRPG, SIVA1, SKIC3, SKP2, SLAIN2, SLC15A1, SLC17A5, SLC18A2, SLC24A2, SLC25A27, SLC25A3, SLC25A34, SLC25A38, SLC29A1, SLC2A3, SLC2A5, SLC30A1, SLC30A9, SLC31A1, SLC35D2, SLC35D3, SLC36A4, SLC38A2, SLC39A4, SLC39A6, SLC3A2, SLC41A2, SLC45A1, SLC46A3, SLC49A4, SLC4A1AP, SLC4A7, SLC6A2, SLC71A1, SLC7A5, SLC8A2, SLC9A9, SLCO3A1, SLIT2, SLITRK6, SLK, SLPI, SLTM, SMAD4, SMARCA1, SMARCA2, SMARCA5, SMARCAD1, SMARCC1, SMC1A, SMC2, SMC3, SMC5, SMCHD1, SMDT1, SMIM10L1, SMIM19, SMIM26, SMPD4, SMU1, SMURF2, SNAI2, SNAPC3, SNRNP200, SNRPA, SNRPB2, SNRPD1, SNRPD2, SNRPD3, SNTB1, SNTB2, SNW1, SNX14, SNX16, SNX3, SNX6, SNX7, SOCS3, SOCS6, SOD1, SORL1, SORT1, SOS1, SOS2, SPACA4, SPARC, SPARCL1, SPATA6, SPCS1, SPCS3, SPDL1, SPECC1L, SPIN2B, SPINK5, SPMIP3, SPMIP5, SPPL2A, SPPL3, SPRR4, SPTLC3, SQOR, SRD5A3, SRI, SRP14, SRP54, SRP72, SRP9, SRPK3, SRPRB, SRSF5, SSB, SSBP1, SSBP4, SSH2, SSR1, SSRP1, STAG1, STAG2, STAM, STAU1, STEAP1, STK26, STK38, STMN1, STMP1, STN1, STRN, STRN3, STT3A, STX17, STX18, STX19, STX6, STX8, STXBP3, STXBP5, STYX, SUCLG1, SUCO, SUGT1, SULF2, SULT1E1, SUMO1, SUMO3, SUPT16H, SUPV3L1, SWAP70, SYCP3, SYF2, SYNCRIP, SYPL1, TAB2, TACC1, TAF13, TAF1B, TAF1D, TAF1L, TAF4B, TAF9, TALDO1, TANK, TAOK1, TAOK3, TARDBP, TAS2R38, TAS2R60, TATDN1, TAX1BP1, TBC1D12, TBC1D20, TBC1D23, TBC1D4, TBC1D5, TBCEL, TBCK, TBK1, TBPL1, TBPL2, TC2N, TCEAL2, TCEAL6, TCEAL7, TCEAL8, TCEAL9, TCF7L2, TEC, TECR, TENT2, TENT4B, TERF1, TERF2, TES, TEX10, TEX22, TEX9, TFB2M, TFDP2, TFG, TFRC, TGDS, TGFB2, TGFBR3, TGM5, THAP9, THOC2, THOC7, THRAP3, THRSP, THUMPD1, TIGAR, TIMM21, TIMM23, TIMM8A, TIMP3, TLE4, TLK1, TLK2, TLR3, TLR5, TLR9, TLX2, TM2D1, TM6SF2, TM9SF2, TM9SF3, TMA16, TMBIM4, TMBIM6, TMCO1, TMED2, TMED7, TMEM106B, TMEM109, TMEM120B, TMEM123, TMEM126B, TMEM131L, TMEM135, TMEM14A, TMEM161B, TMEM178A, TMEM184C, TMEM185A, TMEM200C, TMEM214, TMEM219, TMEM220, TMEM230, TMEM258, TMEM263, TMEM33, TMEM41B, TMEM45A, TMEM47, TMEM50B, TMEM52, TMEM59, TMEM60, TMEM65, TMEM87A, TMEM97, TMEM9B, TMF1, TMOD3, TMSB10, TMTC3, TMX3, TMX4, TNFSF12, TNFSF13, TNFSF18, TNFSF8, TNK2, TNKS, TNKS2, TOM1L1, TOMM7, TOP2B, TP53BP2, TPD52, TPD52L1, TPGS2, TPH1, TPR, TPRG1L, TPRKB, TPST2, TPT1, TPTEP2-CSNK1E, TRA2B, TRAF3IP2, TRAF5, TRAK2, TRAM1, TRAPPC13, TRAPPC2B, TRAPPC2L, TRAPPC8, TRIM24, TRIM33, TRIM37, TRIM42, TRIM43B, TRIM58, TRIM59, TRIM6, TRIM74, TRIR, TRMT10C, TRPM7, TRPT1, TSEN2, TSG101, TSPAN12, TSPAN13, TSPAN3, TSPAN6, TSSK1B, TSTD1, TTC1, TTC13, TTC33, TTC39B, TUBB2A, TUBB4A, TUSC1, TXLNG, TXN, TXNDC11, TXNDC17, TXNIP, TXNL1, TYR, TYRP1, UACA, UAP1, UBA2, UBA3, UBA52, UBASH3A, UBE2B, UBE2D1, UBE2H, UBE2I, UBE2J1, UBE2K, UBE2R2, UBE2V2, UBE3A, UBE3C, UBE4B, UBL3, UBLCP1, UBQLN1, UBR1, UBR3, UBXN2B, UBXN6, UCHL3, UCN2, UEVLD, UFC1, UFD1, UFL1, UFM1, UFSP2, UGDH, UGGT1, UGP2, ULK1, UNC50, UNC5D, UNG, UPF2, UQCC2, UQCC5, UQCR10, UQCR11, UQCRC2, UQCRQ, URI1, USF3, USP1, USP14, USP16, USP17L5, USP25, USP28, USP3, USP30, USP33, USP34, USP40, USP45, USP47, USP48, USP53, USP6NL, USP7, USP9X, UTP11, UTP15, UTP18, UTP4, UTP6, UTRN, UXT, VAMP3, VAMP7, VAV3, VAX2, VCAN, VIRMA, VMP1, VPS26A, VPS26C, VPS35, VPS37A, VPS41, VPS4B, VPS54, VRK2, VTA1, VWA8, WASF2, WASHC4, WASL, WBP4, WDR19, WDR43, WDR44, WDR82, WDR86, WDR87, WDR89, WFDC11, WFDC12, WIF1, WLS, WNK1, WRN, WWC2, XG, XPR1, XRCC5, XRN2, XTBD1, YES1, YIPF1, YME1L1, YTHDC2, YWHAB, YWHAH, YWHAQ, ZBED1, ZBED3, ZBTB18, ZBTB2, ZBTB33, ZBTB6, ZC2HC1A, ZC3H13, ZC3H14, ZC3H15, ZC3H4, ZC3H7A, ZC3HC1, ZCCHC9, ZCRB1, ZDBF2, ZDHHC20, ZDHHC6, ZDHHC7, ZEB1, ZFP36, ZFP91, ZFP92, ZFR, ZFYVE27, ZGLP1, ZGPAT, ZMYM6, ZNF146, ZNF148, ZNF185, ZNF229, ZNF25, ZNF267, ZNF277, ZNF3, ZNF32, ZNF326, ZNF350, ZNF415, ZNF425, ZNF43, ZNF430, ZNF462, ZNF480, ZNF490, ZNF493, ZNF518A, ZNF543, ZNF570, ZNF596, ZNF622, ZNF638, ZNF644, ZNF66, ZNF664, ZNF684, ZNF707, ZNF709, ZNF714, ZNF717, ZNF780B, ZNF830, ZNF852, ZNF92, ZNF93, ZNRF4, ZSWIM7, ZW10

Column: jciinsight-10-179875-s233.xlsx-Supp_Table_2-Unnamed_39; jciinsight-10-179875-s233.xlsx-Supp_Table_8-Unnamed_18
Genes (70): AANAT, ACSL3, APOF, AVL9, CABP7, CACNA2D1, CALM2, CCDC166, CISH, CLEC4C, CPD, CSRP3, CST5, DCTD, DDX27, DEFA3, DPY19L2, ENTPD8, EPS15, FCSK, FUNDC1, GOLGA6A, GOLT1A, HMX1, IFNK, INPP5F, ITIH3, IZUMO1R, KDELR3, KISS1, LHFPL4, LHX3, LTBP1, MESP2, METAP2, MFSD8, MYH3, N4BP3, NCOR1, OR4D9, OR8H1, P4HTM, PCDHA7, PLCH2, PRAMEF11, PRH2, RNGTT, RRAGA, RTF1, SCT, SELENOH, SETD3, SLC24A2, SLC8A2, SPIN2B, SRPK3, STMN1, TCEAL7, TFRC, TM6SF2, TMA16, TMEM120B, TMEM200C, TMEM52, TMEM65, TPRKB, TRIM74, UNC5D, VAX2, WFDC11
